Paper: PMC5684130
Source: Rummagene, which extracts columns of genes from supplementary tables. Genes are given as human symbols even where the study used another organism, and not in the table's order.

Column: 41467_2017_1602_MOESM4_ESM.docx-0-Gene_symbol
Caption: data28, splenic MZ B cells showed a distinct transcriptome enriched in the differentiation molecules CD**1**  Supplementary Data 1
Genes (175): AAGAB, ABCB1, ADAM28, ADPRH, AGPAT5, AIM2, AMT, APLP2, ARHGAP22, ARID3A, ARRDC2, ATOX1, BATF, BBC3, BCL2A1, BCL6, BHLHE41, BIRC5, BRF1, BTG1, BTLA, C14orf132, CALHM3, CALHM6, CAMP, CBFA2T3, CCL22, CCL3, CCL4, CCND2, CD1C, CD200, CD27, CD300A, CD70, CDC45, CDT1, CEP15, CERK, CISH, CKS2, CLEC2B, CMTM3, CNTNAP2, COL4A3, COL4A4, CXCR4, CYB5R2, DENND3, DGKD, DIPK1B, DNASE1L3, DOK3, DPEP2, DPP4, DSP, DUSP2, DYNLT2B, E2F1, EBI3, FABP5, FCMR, FCRL4, FOXD1, FXYD7, GABBR1, GABRA3, GCNT1, GLUL, GNG11, GPR155, H1-10, HCST, HMOX1, HOMER2, HVCN1, ICAM2, IFI44L, IFIT1, IGF1, IL2RB, IL3RA, IL4R, JCHAIN, JMJD7-PLA2G4B, KCNG1, KCNH8, KLK1, LARGE1, LARGE2, LGALS1, LGALS3, LGALSL, LIMS2, LOC100652777, LOC728392, LRFN3, MARCHF3, MARCKS, MAST4, MCOLN2, MDFIC, MEGF6, MGAT5B, MID1IP1, MOXD1, MTHFD2, MXI1, NCF2, NIBAN3, NINJ1, NLGN4X, NLRP1, NSUN7, NUAK2, OTUD1, P2RX1, P2RY14, PACSIN1, PCLAF, PDCD1, PDE2A, PDE3B, PDK4, PLAAT3, PLEKHG7, PLPP5, PTP4A3, RASGRP2, RHOBTB3, RNF24, RORA, SATB1, SEMA7A, SKAP1, SLC6A16, SMN1, SOCS3, SORL1, ST3GAL1, STARD9, STMN3, SYT17, TAGLN, TAPT1, TCF7, TCL1A, TCL1B, TCTN1, TESC, TFEC, TFPI2, TLCD1, TLE2, TMEM123, TMEM132A, TMEM163, TNF, TNFRSF13B, TNFSF14, TNFSF9, TNNC2, TP53I3, TRABD2A, TRIM47, TRIM69, TXN, TYMS, UTS2B, XCL1, YBX3, ZBTB16, ZBTB32, ZNF112, ZWINT
